Paper: PMC5600399 (part 2 of 2)
Gene lists read by software from the paper's tables and supplementary files (Rummagene). Names were converted to human gene symbols, whatever the organism studied; row order is not kept.

Column: pbio.2002887.s020.xlsx-Sup-table_8-Hepatocytes-Unnamed_2
Genes (246): SNAI2, CEBPB, GATA5, GSX2, POU3F3, MEIS2, BHLHE23, HOXC11, NFE2, POU3F2, FOXO3, MNX1, TCF3, IRF2, MYBL1, SOX9, OTX2, ISL2, BARHL2, MEF2C, FOXC2, DMRT3, CEBPA, MEOX1, ONECUT1, TFCP2, RFX3, NFAT5, LMX1B, RFX5, EVX1, LHX2, HOXC10, MEIS3, VSX2, NR2F1, SOX10, E2F2, POU3F1, TBX2, HOXB13, RUNX1, ISX, HOXA13, JDP2, HOXA2, FOS, FOXB1, TEAD3, MEF2D, MAFK, FOXA1, FOXP3, USF1, RAX2, NRL, LIN54, CEBPE, MAFF, FOXI1, HOXA5, SRF, HOXC13, UNCX, NR4A2, LBX2, VSX1, ID4, OLIG1, NFIX, ZNF410, PRDM1, NKX6-2, POU3F4, CEBPD, FOXP2, GATA2, TBP, ONECUT3, RARA, SPIB, TP53, ATF4, PKNOX2, RFX2, POU4F3, PKNOX1, OLIG3, ESRRB, PHOX2A, HLF, FOXD1, EOMES, SRY, ZNF143, NR3C2, EN2, HSF2, NFATC2, NFATC3, SPI1, RXRB, TCF7L2, POU4F1, FOSL1, MIXL1, RORA, EN1, HNF4G, IRF7, TGIF1, FOXC1, HSF1, NKX3-2, IRF8, NOTO, MSX1, JUNB, HESX1, DUX4, MEIS1, PDX1, HOXD13, PAX3, CDX1, NR3C1, IRF1, TEAD4, NFIL3, DUXA, BCL6B, NFIA, HOXB3, NKX2-8, MSX2, FOSL2, MSC, HNF1A, HOXA10, MEOX2, SOX4, NFATC1, PAX7, NEUROG2, TCF4, TBR1, SCRT2, DLX6, HOXB2, LEF1, RXRG, FOXP1, FOXO4, SHOX, ESR2, PPARG, MEF2B, ZBTB18, TGIF2, RAX, GBX1, MEF2A, HMBOX1, BATF3, FIGLA, POU4F2, LHX6, POU2F1, LHX9, ALX3, MAFG, POU2F2, PBX1, OTX1, HOXC12, TBX21, POU6F1, GSC2, CEBPG, BHLHE22, RFX4, GRHL1, CUX2, HOXD11, OLIG2, FOXH1, FOXD2, FOXF2, TFAP4, ZEB1, TBXT, STAT1, TEAD1, LBX1, SOX8, HLTF, PITX3, SREBF2, TEF, CLOCK, TBX19, ESX1, PAX4, EMX2, NFYB, SPIC, FOXG1, GATA3, EVX2, GSX1, HOXD12, VAX2, HNF1B, JUN, PROP1, IRF9, ONECUT2, DBP, FOXO6, BARX1, POU1F1, CUX1, TBX20, FOXL1, POU6F2, CDX2, EMX1, STAT3, PRRX1, BSX, GSC, VAX1, TP63, JUND, MYF6, POU5F1B, LMX1A, VENTX, SOX21, NKX2-3, RHOXF1, NKX6-1, GBX2, NFIC, SCRT1, SMAD3

Column: pbio.2002887.s020.xlsx-Sup-table_8-Mesenchymal-Unnamed_2
Genes (251): POU6F2, SOX21, RHOXF1, PHOX2A, SPIC, ELF3, PAX7, HOXC13, TEAD4, ZNF354C, ETS1, MEIS3, IRF2, BARHL2, LHX9, ZNF410, OTX2, POU3F3, POU3F4, CEBPD, ONECUT3, VAX1, TBX20, NOTO, ATF4, TP63, MSX1, HOXC11, UNCX, EVX1, NKX6-1, SOX10, HOXA10, FOS, ETV1, OLIG1, HNF1A, HOXA13, MEF2A, POU4F2, MEIS2, GSX2, TBP, TP53, HOXD11, ZBTB18, HOXB13, POU4F3, IRF8, MEOX2, NKX3-2, CDX2, IRF7, HLTF, BARX1, ISX, PKNOX1, FOXD2, FOXC2, HOXA5, NEUROG2, GATA3, HOXA2, TBX21, TFAP4, USF2, FOSL1, DUXA, CLOCK, ATF7, USF1, TEF, TBX19, NKX6-2, PPARG, HLF, TCF7L2, POU1F1, ELF4, IRF1, PDX1, MSX2, LBX1, GSX1, PKNOX2, GSC, ELF5, CUX1, JUND, NKX2-8, FOXC1, ETV2, HMBOX1, MAFF, BCL6B, FOXI1, POU6F1, FIGLA, PRRX1, VAX2, DBP, FOXL1, HOXD13, EN1, GATA2, POU3F2, SREBF2, PITX3, FOXP1, BATF3, NKX2-3, ETV4, ONECUT2, NFIX, FOXG1, SPIB, ESX1, ETV6, MAFK, NFAT5, MSC, FEV, LMX1A, ALX3, HOXB3, HESX1, SNAI2, CEBPG, MEF2D, FOXA1, POU2F1, ERG, VENTX, BHLHE23, HOXD12, NFIC, GRHL1, JDP2, TGIF2, HOXC12, ESR2, JUNB, VSX2, MEIS1, RAX, HOXC10, MNX1, FLI1, OLIG3, STAT1, GBX2, SPI1, RUNX1, EVX2, NFIA, CDX1, HSF2, NFATC3, FOXO6, POU4F1, RORA, GBX1, PBX1, MIXL1, ERF, JUN, HNF1B, MLXIPL, MEF2C, CEBPE, RAX2, SHOX, EOMES, SRY, ELF1, STAT3, TGIF1, CEBPB, FOXP3, LBX2, LIN54, FOXO4, NFIL3, PAX3, SOX4, DUX4, FOXB1, BSX, ONECUT1, FOSL2, LEF1, POU2F2, NR3C2, ESRRB, FOXO3, HOXB2, FOXH1, TFCP2, LMX1B, SCRT1, NR3C1, SOX8, IRF9, CEBPA, OTX1, NR4A2, SRF, FOXP2, ELK3, OLIG2, ELK4, DMRT3, NRL, NFATC2, LHX6, EMX1, MEF2B, FOXF2, MAFG, DLX6, NFATC1, PRDM1, POU5F1B, BHLHE22, EHF, MYF6, RFX2, GATA5, NFE2, POU3F1, ISL2, FOXD1, PAX4, PROP1, ZNF143, EMX2, TCF4, SPDEF, TBR1, VSX1, TEAD1, TBX2, TBXT, HSF1, HNF4G, SCRT2, GSC2, CUX2, MEOX1, SOX9, TEAD3

Column: pbio.2002887.s020.xlsx-Sup-table_8-Early_embryo-Unnamed_2
Genes (185): VSX1, MSX1, FOSL1, EN1, ISL2, EMX1, MIXL1, FOXG1, VAX1, PAX7, TBX20, POU3F3, POU6F1, HESX1, HOXA13, TP63, CEBPB, PDX1, HOXA5, GSC, POU2F2, RORA, SOX21, CDX2, TEAD4, DUX4, GSX2, NFIL3, HOXC13, DLX6, STAT1, FOXI1, TEAD1, FOXC2, PAX3, SOX4, CDX1, PPARG, GATA5, POU3F2, FOXO6, GRHL1, DUXA, FOXH1, EN2, VENTX, CUX1, LHX2, RAX2, GBX2, POU4F2, MAFK, NKX6-2, CEBPG, BSX, SOX9, PBX1, TBP, HLF, MEOX1, STAT3, SRY, GATA3, NRL, PHOX2A, POU2F1, HOXD13, NFIA, FOXF2, POU4F1, OLIG3, POU6F2, CEBPE, JUND, RARA, FOXP3, FOSL2, FOXO4, PRRX1, SHOX, TBR1, EMX2, SNAI2, NR4A2, LMX1A, HOXC12, TCF7L2, NEUROG2, MAFG, EVX1, NOTO, MSX2, POU3F4, RAX, EVX2, NFATC2, BARX1, POU3F1, FOXA1, ONECUT3, RHOXF1, ONECUT1, VSX2, MEIS2, EOMES, HOXA2, POU5F1B, LBX1, UNCX, JDP2, TP53, CUX2, FOXL1, OTX1, TBX19, LEF1, CEBPA, TEAD3, USF1, MNX1, LBX2, ESRRB, CEBPD, BCL6B, PAX4, HOXC10, BHLHE23, NFYA, SRF, JUNB, ESR2, VAX2, NFE2, PROP1, GSX1, GATA2, LMX1B, NKX6-1, HOXD11, BHLHE22, ALX3, NFYB, ONECUT2, PITX3, POU1F1, GSC2, OLIG2, MEF2B, FOXD2, HOXB3, FOXP2, OTX2, DMRT3, HOXB2, BARHL2, HNF1A, LHX6, GBX1, HOXA10, HOXC11, SOX8, HOXD12, NFIC, TCF4, FOXB1, OLIG1, HNF1B, HLTF, MAFF, MEIS1, ESX1, HOXB13, LHX9, SOX10, TFAP4, MEOX2, RXRG, FOS, ISX, POU4F3, HNF4G, MYBL1, HMBOX1, FOXD1, FOXC1

Column: pbio.2002887.s020.xlsx-Sup-table_8-Middle_embryo-Unnamed_2
Genes (187): BHLHE23, POU6F1, CEBPE, MSC, DBP, RUNX1, MSX2, CUX1, MIXL1, CUX2, NFATC1, GATA5, IRF7, GSX2, VENTX, POU4F2, NKX6-1, ESX1, HMBOX1, BSX, NFIA, POU2F1, MEF2A, FOXD1, FOS, SPIC, DUX4, NFAT5, HOXB13, MEOX2, RXRB, FOXI1, HOXC11, BARHL2, IRF9, FOXC2, FOSL1, ONECUT2, FOSL2, POU3F1, SOX8, NR4A2, MAFF, DUXA, EVX1, FOXA1, FOXP3, TBX20, CDX1, TBP, OLIG2, GATA2, HOXA5, SOX4, MAFG, TCF7L2, CDX2, HOXB2, ALX3, OTX2, FOXH1, SOX9, GBX2, DLX6, SCRT2, MEOX1, EOMES, PHOX2A, EVX2, HNF1A, PAX3, TBR1, MAFK, JDP2, SHOX, PITX3, FOXL1, NOTO, SRY, TEF, TBX2, JUN, PAX7, PAX4, POU3F2, PBX1, JUNB, LHX2, NFATC3, ISL2, SRF, CEBPD, POU4F1, LHX9, MSX1, STAT3, FOXO6, TEAD4, NKX3-2, HNF4G, GATA3, NFATC2, NRL, JUND, FOXF2, FOXP1, BARX1, SCRT1, ISX, GRHL1, VAX2, GSX1, ONECUT1, POU6F2, PROP1, RAX, LMX1A, HLTF, PDX1, HOXB3, GSC2, LMX1B, HOXD13, HOXA13, LBX2, NFIL3, UNCX, LIN54, POU2F2, GSC, MEF2B, PPARG, FOXD2, ONECUT3, VSX1, RAX2, HNF1B, EMX2, EMX1, MEIS2, VAX1, FOXC1, ESRRB, HOXC13, TEAD1, HOXC10, HOXA10, FOXB1, SOX10, CEBPB, OTX1, HLF, VSX2, LEF1, RORA, LHX6, POU3F4, FOXP2, TBX21, RXRG, SNAI2, CEBPA, POU3F3, PRRX1, POU5F1B, HOXD11, SOX21, MEF2D, HOXD12, RARA, HOXC12, DMRT3, CEBPG, HOXA2, POU1F1, FOXO3, RHOXF1, LBX1, POU4F3, MNX1, GBX1, HESX1, FOXG1, MEF2C, FOXO4, NKX6-2, EN1

Column: pbio.2002887.s020.xlsx-Sup-table_8-Middle-late_embryo-Unnamed_2
Genes (198): EOMES, GRHL1, TBR1, HNF1A, CEBPD, OTX2, HNF4G, NKX6-1, NFIL3, IRF7, FOXD1, NFIA, HOXC10, TBX20, MEF2C, CEBPA, NEUROG2, FOXC2, TEF, SRF, ISL2, ALX3, TGIF1, VSX1, FOXC1, VAX1, JDP2, MAFK, HOXB3, PDX1, OLIG3, MEIS1, NKX3-2, TCF7L2, FOXI1, GSX1, OLIG1, STAT1, HOXD13, EMX2, EN2, TGIF2, MNX1, PAX7, TEAD3, FOXA1, POU5F1B, SOX8, DBP, ISX, CUX2, FOXP2, OTX1, SOX10, MIXL1, DLX6, DMRT3, ESX1, HOXC13, FOXH1, MSX2, GSC, ESRRB, POU3F2, POU6F2, PKNOX2, IRF1, RORA, PHOX2A, HLTF, EVX2, SOX9, UNCX, ONECUT1, VAX2, MEIS3, FOS, HOXB2, POU4F2, MEIS2, PKNOX1, GATA5, LHX6, MEOX2, POU4F1, HOXA2, HNF1B, PBX1, RARA, NFATC2, DUXA, FOXO4, POU6F1, GBX1, BARHL2, BARX1, POU2F1, HOXD11, MEF2B, TBX2, IRF2, PAX4, OLIG2, FOXG1, TBX19, PRDM1, TEAD4, HOXA13, SCRT1, POU3F3, EMX1, SRY, FOXD2, BSX, NOTO, CEBPE, SPIC, BHLHE23, POU2F2, CDX2, RAX, FOXO6, LEF1, ONECUT3, POU3F4, POU3F1, FOXL1, SOX21, NFAT5, IRF9, E2F2, GATA2, GSX2, EN1, EVX1, STAT3, SHOX, LBX1, MEF2D, SCRT2, FOXO3, ZNF410, MYF6, HMBOX1, CUX1, NFATC1, HOXA10, DUX4, HOXC12, RAX2, HOXC11, GSC2, PAX3, LMX1B, ONECUT2, VENTX, LHX2, FOXP1, PROP1, NKX6-2, LBX2, FOXB1, SOX4, PRRX1, MSC, LIN54, HESX1, HOXB13, BHLHE22, TBX21, HOXA5, PITX3, NFATC3, MSX1, VSX2, POU1F1, GBX2, MEOX1, LHX9, LMX1A, NKX2-8, TBP, NRL, GATA3, TEAD1, SPI1, FOXP3, NKX2-3, POU4F3, MEF2A, CDX1, HOXD12, FOXF2, RHOXF1, MAFF, CEBPB, HLF, ZBTB18

Column: pbio.2002887.s020.xlsx-Sup-table_8-Late_embryo-Unnamed_2
Genes (230): TBR1, FOXD2, FOXB1, ATF7, SOX21, ZNF143, HOXC12, HOXB3, TGIF1, NFATC3, TGIF2, POU3F1, HOXD13, CEBPD, NR4A2, IRF1, MSX1, ONECUT2, LBX1, FOXP2, TBX1, VAX2, MAFK, TBX19, HOXC10, SOX4, JUND, RARA, FOXC2, TBX20, OLIG1, OLIG2, TFAP4, CEBPG, HSF4, IRF8, VSX1, PHOX2A, HMBOX1, TBX21, NKX3-2, DMRT3, FOXO6, MSX2, FOXF2, MNX1, NR3C1, PDX1, HOXA10, LEF1, NFE2, IRF7, PRDM1, NFATC1, EVX1, PRRX1, UNCX, RFX2, FOSL2, DUX4, GSC2, EN1, MYF6, STAT1, ONECUT3, CEBPA, VENTX, MEIS1, BCL6B, PAX4, MEF2B, CUX1, GBX1, USF1, HESX1, GATA5, MSC, NEUROG2, NFAT5, LMX1A, NOTO, ZNF410, RHOXF1, NFIX, LIN54, HNF4G, POU2F1, BARX1, SPIC, NFATC2, MEIS2, MAFG, HOXC13, ESRRB, POU3F2, PAX7, EVX2, GRHL1, SOX9, GATA2, OTX2, DUXA, FOS, FOXP1, TEAD3, ISX, FOXP3, HSF2, HOXD12, OLIG3, BSX, ATF4, FOXO3, PKNOX1, FOSL1, TFCP2, POU2F2, BHLHE23, LHX9, MEOX2, POU1F1, LHX2, CDX1, MIXL1, RAX, PPARG, POU4F2, NKX2-3, JUN, JUNB, TEF, STAT3, ZBTB18, FOXO4, RXRG, GBX2, CDX2, CUX2, PKNOX2, IRF2, CEBPB, HNF1A, IRF9, OTX1, NKX6-2, ISL2, TEAD1, GSX1, TEAD4, FOXL1, EOMES, POU3F3, SRY, NKX2-8, SREBF2, SRF, NFIC, GSC, FOXA1, EN2, BATF3, PROP1, HOXB2, ESX1, POU6F2, TBX2, POU4F3, PAX3, BHLHE22, PITX3, HOXA5, MEF2A, FOXH1, POU3F4, NR3C2, NRL, VAX1, HSF1, TBP, VSX2, CEBPE, HOXA13, TP63, HOXB13, FOXC1, EMX1, TCF7L2, SPI1, RUNX1, FOXG1, GATA3, DLX6, GSX2, POU5F1B, HOXD11, LBX2, FOXI1, HOXA2, POU4F1, ALX3, LHX6, PBX1, RAX2, HOXC11, ONECUT1, SCRT1, NFIL3, MEF2C, MAFF, DBP, SCRT2, SOX10, POU6F1, MEOX1, MEIS3, SNAI2, BARHL2, EMX2, HNF1B, SHOX, FOXD1, SOX8, HLTF, JDP2, NFIA, MEF2D, NKX6-1, HLF, LMX1B, RORA

Column: pbio.2002887.s020.xlsx-Sup-table_8-Extraembryonic-Unnamed_2
Genes (231): ONECUT3, SREBF2, HOXB3, NKX2-8, EVX2, CDX2, TBXT, TEF, TEAD1, FOXP1, FOXC2, ZBTB18, STAT1, FIGLA, SHOX, VSX2, HOXD11, MAFK, HOXD13, MEOX1, HOXC11, MEF2B, MSX1, HOXA13, TBP, CEBPG, JDP2, ID4, EN2, NFE2, TGIF1, BCL6B, NKX6-1, VAX2, NFATC3, POU3F2, SCRT2, HOXC10, SOX10, POU3F1, OTX2, VENTX, SOX8, NR3C1, HOXB13, NFIX, HMBOX1, MEIS3, LBX1, EMX1, HESX1, TBX4, DBP, FOXO4, PHOX2A, TP63, HOXC12, IRF8, TBX19, FOXL1, ISX, NFIA, MEOX2, GSC2, TP53, POU1F1, USF1, TBX2, NOTO, FOSL1, ISL2, VSX1, BHLHE22, CUX1, NEUROG2, PITX3, ATF4, FOXA1, TBX20, RAX, FOXB1, POU3F3, FOSL2, POU6F1, CEBPA, SCRT1, JUND, NRL, OLIG2, IRF7, NKX3-2, STAT3, ESX1, HSF1, LHX2, GBX1, RORA, PPARG, TCF7L2, MEF2A, HOXB2, CEBPD, SRF, FOXO6, GSC, HLF, POU4F3, TCF4, TEAD4, RAX2, FOXF2, SOX21, MEIS2, CUX2, BSX, JUNB, EN1, POU2F2, HSF2, LMX1B, CEBPB, TEAD3, FOXG1, PBX1, HOXC13, RARA, IRF2, RXRG, DUXA, NKX6-2, TFCP2, ONECUT2, RHOXF1, GATA5, MYF6, SRY, LHX6, PKNOX2, TCF3, POU5F1B, MIXL1, ONECUT1, TBX1, NKX2-3, MSX2, MAFF, ALX3, MAFG, PDX1, RXRB, JUN, FOXD1, FOXO3, VAX1, POU3F4, PAX3, HNF4G, LBX2, HSF4, HNF1A, CDX1, FOS, NFATC1, PAX7, NR4A2, EMX2, MEF2C, DUX4, SNAI2, GBX2, LEF1, HOXA10, DLX6, MEIS1, HLTF, ESR2, MSC, LMX1A, ZEB1, TGIF2, TBX21, POU6F2, DMRT3, OLIG3, ESRRB, PRRX1, ZNF410, BHLHE23, GSX2, FOXD2, FOXP2, HOXA2, OTX1, GATA2, BARX1, FOXC1, POU4F2, HOXD12, MNX1, POU2F1, FOXH1, PAX4, PROP1, SOX9, OLIG1, HOXA5, LIN54, CEBPE, TBR1, NFATC2, LHX9, BARHL2, HNF1B, EOMES, FOXI1, RUNX1, NFAT5, GSX1, SOX4, POU4F1, EVX1, NFIL3, PKNOX1, UNCX, MEF2D, IRF9, TFAP4, FOXP3, NFIC, GATA3, GRHL1

Column: pbio.2002887.s020.xlsx-Sup-table_8-Leg_buds-Unnamed_2
Genes (10): MEF2D, MEF2A, TCF7L2, ONECUT3, POU4F1, LEF1, ONECUT1, ONECUT2, MEF2B, POU4F3

Column: pbio.2002887.s020.xlsx-Sup-table_8-Wing_buds-Unnamed_2
Genes (5): HOXB13, HOXD13, TBP, HOXA10, HOXA13

Column: pbio.2002887.s020.xlsx-Sup-table_8-Housekeeping-Unnamed_2
Genes (192): RFX5, IRF1, STAT3, CREB3, PRRX1, ELF1, ETV3, HOXB3, SPDEF, HOXB13, TBX5, FOXG1, SOX4, HOXB2, ZNF740, ZNF143, SP2, HNF1A, FOXC2, HOXC10, NKX6-2, FOXO6, FOXI1, ISX, GATA2, LBX1, HOXD13, SOX10, POU3F3, NKX6-1, FOXB1, NHLH1, FOXO3, MEF2A, ONECUT2, POU2F2, SPIC, RFX4, POU5F1B, EMX1, RUNX1, EHF, CREB1, ATF4, FOXP1, MEF2C, FOXD2, SP4, EMX2, ALX3, MEOX2, ZNF263, MSX2, MGA, HOXC11, SREBF1, IRF7, EGR3, BARHL2, POU6F2, HLF, ELF5, TBX21, SRY, IRF2, ETV6, ERF, ESX1, ETS1, NFATC1, FOXP2, EGR1, MZF1, HOXA13, POU4F3, LHX9, CEBPD, ERG, LHX2, CTCF, UNCX, IRF8, TBX20, DLX6, DUX4, NFATC2, GATA3, RAX2, SHOX, IRF9, TEAD1, RAX, MAFF, NKX3-2, FEV, KLF5, POU1F1, FOXH1, PRDM1, ELK3, ELK4, KLF14, EGR2, RFX3, ZNF410, GSX2, TEF, CREB3L1, FOXF2, NRL, FOXC1, YY2, EGR4, SP3, LEF1, GMEB2, HOXC12, EN2, FOXD1, THAP1, NRF1, FOXO4, TBP, ONECUT3, HOXA2, JUN, NR3C1, SREBF2, BATF3, FOXP3, RREB1, TBX4, ELF3, FOXA1, XBP1, SPI1, E2F6, PHOX2A, POU3F4, CDX2, HOXD11, TCF7L2, SOX21, MEF2B, NR3C2, POU4F1, ISL2, E2F4, GSX1, MNX1, VAX1, MEOX1, FOXL1, ETV2, NR2C2, ETV5, ETV1, KLF16, SOX9, POU3F2, MAFK, VAX2, HNF1B, SPIB, LMX1A, CDX1, POU2F1, FLI1, EN1, DBP, NFAT5, NFIL3, STAT1, TBX15, POU6F1, ETV4, PROP1, ELF4, NOTO, RFX2, YY1, LMX1B, HOXC13, MEF2D, SP8, HOXA10, SP1, NFATC3, POU4F2, POU3F1, ELK1, ATF7

Column: pbio.2002887.s017.xlsx-Sup-table_5-gene
Caption: a similar approach (>10 TPM, σ(log2TPM)<1), we identified 1,254 chicken housekeeping genes (1,399 TSSs) (**S5 Table**)  Housekeeping genes with low variance and 10X fold expression.Full set of 1,254 housekeeping genes and corresponding log2(TPM) expression in all 26 samples. Statistical values (variance, standard deviation, fold change) are also reported.(XLSX)  Click here for additional data file
Genes (1223): ROMO1, RRBP1, SPG21, SLX9, SLC25A3, CNN3, RBM17, SKIC8, ATP6V1E1, SRSF7, ERLEC1, PFDN4, SCYL2, ARPC1A, TMEM9B, DDX6, TALDO1, KCTD2, RCAN3, PWP1, URI1, DAD1, RPL10A, CUX1, COXFA4, RPS20, LIG3, LEMD2, ADH5, CCDC43, DNAJC15, TKT, POLR2E, ABCF2, LUC7L3, CTPS1, RPS6, DARS1, VPS4B, H3-3B, RPS24, TRAPPC6B, WDFY1, EEF1B2, QKI, SDHAF4, DCUN1D5, CSNK1A1, VCP, KLHL24, SEPTIN6, C9orf78, CALCOCO2, MRPS2, PSMA7, NDUFA12, TIA1, PMPCB, USP15, PRELID1, MDH1, RPL13, SF3B5, PCMT1, EIF3H, HSP90B1, CDK2AP2, HSPE1, PAPOLA, MRPS5, SUGT1, SSR1, RPL27, CCZ1, DRG1, ACOT13, AARS1, RPS17, CASTOR2, AKIRIN2, ARF1, COPS3, ZMAT2, LAMTOR2, KIAA1191, ECI1, TPRG1L, ELOC, NDUFA5, LCLAT1, GCLM, MICOS13, SUPT5H, NPTN, PPP3CB, FBXO11, DERL1, UBB, AP1B1, FBXO3, TPI1, PSMB1, UQCRB, VPS26A, RPS15A, ACTR1A, UBE2R2, MED31, ARCN1, RTF2, SLC9A8, GOLGA7, CACYBP, SEPTIN7, PTRH2, CDC37L1, SSR2, UQCR11, DPM1, CDC5L, SF3B6, SAMD4B, KLHDC1, PSMC6, NDUFV3, PRPF38A, UBA52, REXO2, LIN52, PFN2, COMMD2, OPTN, PGAM1, ATP5IF1, ATP6V1B2, PAIP2, PPIL1, INTS8, UBE2J2, RALA, MRPS18A, RPLP2, UQCRC1, PTBP1, WBP4, NANS, BTF3L4, CTR9, UBE2D3, NIPAL3, TMEM41B, MRPL33, HADH, CACTIN, DCTN3, DESI1, NUS1, NSF, MED21, TMEM167A, AUH, RPS10, ATP6V0C, MCU, RFC1, RAB11A, TRUB1, PSMD13, NDUFB10, DPP7, TRMT61B, PSMD2, LYPLA1, CHURC1, CSTB, MRPL32, HSPA5, NDUFV2, PHF20L1, COPS8, IREB2, MSL3, GRB2, RPL27A, CCAR1, U2SURP, VMP1, ALDH7A1, HP1BP3, SRPRA, AP3S1, G3BP2, RHOA, SLC35B1, RPL31, RPL7A, EIF5B, UQCRQ, NCSTN, UBE2G2, CLTC, MT-CO1, SEC62, RPL23, SDHA, RAN, NAA20, PIGK, ARHGAP1, PTPA, CXXC5, PEX3, PPP1CB, TMX3, PSMD14, SBDS, CRNKL1, SPTLC1, QRICH1, BET1, PSMA1, HS2ST1, CNOT2, FAM13B, TOMM6, SRSF6, GOLM2, TSPAN9, SOD2, ZC3H15, TIPRL, YWHAG, GPI, MAD2L2, GINS3, COX17, VCF1, CUL4B, UBFD1, RPL35, UQCR10, NCMAP, PNO1, ACAD9, CNOT1, GAPDH, SLC25A5, MDH2, ATP5PF, NDUFS1, PGRMC2, UBE2N, LMAN1, NOL11, JPT1, SMAD6, POLR3K, NFU1, RBM33, RPL39, SH3GL1, MED28, COPB1, PIGP, TIMM44, EIF3K, GTF2A1, AP2M1, LAMTOR1, SEC63, GID8, MT-ATP8, CWC15, CCDC25, ATP5MC3, RPLP0, DERL2, RAB9A, PSME3IP1, ANKHD1, KLHL15, PIN4, YBX1, RPS4X, PPM1B, CDK11B, CWC22, WAC, UBR5, MRPS7, CCND1, DDRGK1, KIAA1143, RPS27A, BUB3, DTD1, CHCHD1, HNRNPR, NEK6, MZT1, ENSA, PRKAR1A, MID1IP1, MAEA, SDE2, TAX1BP1, RPS3A, NECAP1, NMT1, SANBR, MRPL21, ARF5, RBX1, SRSF1, LMBRD1, ALG5, CNOT7, RABL6, SNRPB, RPL21, SLC30A7, OSTF1, CD47, YARS1, AP1G1, FASTKD4, NDUFA1, TMEM131, LMAN2, NFATC3, PAIP1, GTF2H5, NBR1, AKR1A1, YIPF6, VPS11, EMC7, UQCRH, RALBP1, NUB1, MTDH, LRRC28, MRPL18, LTN1, BRD7, GOLT1B, VPS41, PABPC1, MTRF1, RBM26, NUDCD2, RALGAPB, RPS16, BUD23, TMED5, STT3A, TM9SF4, PDCD10, WDR82, TEF, RPAP3, PMM2, CIAO2B, SYF2, MED7, RASA2, PLIN2, NDUFB4, PSMD4, PNISR, UVRAG, MRPL43, NACC2, MLF2, COPS4, SNRPF, MT-ND4, SNX3, EXOC7, TMEM50A, SPCS1, PRKAA1, STX2, NDUFB5, PITPNB, PPID, HMGN1, ZCRB1, SIRT2, PRPF3, ANAPC16, HNRNPM, FADD, RBM19, EIF4EBP1, PDCD6IP, PPP2R2D, DIAPH1, STX16, DNAJB6, MEAF6, LYRM4, TXNDC17, NSA2, XRN2, ATP6V0B, OGA, EIF3I, BAK1, GET1, KGD4, CYRIB, SRSF11, RNF4, UCHL5, KRR1, COX7C, DEGS1, SLC30A5, MIF, PRPF6, DBI, CISD1, RPL37A, STK26, URM1, RPF2, SGTA, CDKN1B, TDRD3, ELMOD2, MRPL28, YIPF3, TMEM258, CCNDBP1, RAB8B, POLR2F, OGDH, SRSF5, CTCF, PEPD, MAPRE1, PHF5A, ANP32E, IPO8, KDELR2, SNRPC, WSB1, MT-ND5, EIF2S1, STUB1, EIF4G2, DNAJC1, NUDT21, ATP5MF, LAMP2, SF3B4, PHB2, SPCS2, NDUFB6, CASC3, ADRM1, ARL1, SNX12, SLC25A6, MRPL3, PSMD12, IFNGR1, ADD1, PRDX3, EMC2, ARGLU1, ATF4, EIF4A2, LSM7, SNU13, NECAP2, ADARB1, RBM22, DUSP7, DNAJC2, PPP1R3E, PDCD5, EIF2B5, SCAF4, ENO1, EIF4H, APIP, ARHGDIA, DCTN6, CBR1, YTHDC1, STK25, MICU2, PCGF6, HERPUD2, TOMM20, ERLIN2, CISD2, MRPL17, SCAMP1, UBE2D1, METAP2, HMOX2, SEC61G, ARL5B, DDA1, SFPQ, HNRNPH1, HNRNPAB, TRAPPC2, RPL12, RPS27, VDAC2, WDR26, CYB5B, MFN1, SPTAN1, NUBP1, MRTO4, SEC24A, RPL17, CDK7, MMADHC, GNB1, MRPS16, RPN1, OBI1, DSTN, MRPL51, COQ6, OLA1, ACO2, SMARCE1, UBE2A, FH, MED10, GSPT1, SEC61A1, DYNC1I2, MOB4, RAB14, KMT2E, RAB1A, MRPS25, NCOA4, RPL8, EIF4E, TPR, SVBP, STK40, ATP5MJ, CD2AP, ILF2, RPS25, APOOL, NDUFS7, BCAS2, NUTF2, KLHDC2, OST4, EIF2B3, HADHA, EIF4G3, RPL22, ABRACL, VPS35, FBXO7, EXOC5, RPS29, FXR1, IGF2R, PRPF8, MATR3, FAM120A, GBF1, MRRF, NPM1, AK2, M6PR, TAF8, ERGIC3, ZCCHC8, ACTR10, GALNT1, SNAP23, RPS14, MT-CO2, SEC61B, SSR3, KCTD5, NSFL1C, CELF1, SDHD, MKLN1, SNW1, ARPC3, NUDC, MRPL42, CANX, CLK4, YME1L1, SERBP1, GTPBP4, MCRIP1, BZW1, ATP5F1C, TAF9, KLHL7, TEAD1, CDV3, PDHX, YWHAZ, PI4KA, RPL36, PRDX4, RAB7A, FAM204A, RAB10, POLDIP2, TRMT1L, PRCC, MRPL34, MAPKAPK2, DYNC1H1, RWDD4, ATXN3, RAB5A, USP5, SMNDC1, MRPL13, RAB2A, CMTM4, RPL30, MKRN1, PSME4, FNBP1L, SLC25A17, SCAMP2, NDUFA2, TAF13, BUD31, DPAGT1, NMRK2, CFAP20, PFDN1, FBXL5, DNAJC8, GLG1, STAU2, UBE2V1, TRPC4AP, LARP1, ERH, PPP2CA, NDUFC2, RNF13, OSTC, RPS7, HNRNPA0, TOMM70, SUMO1, HNRNPA2B1, GPN3, TIMM13, ETFA, USP10, UBE2G1, DDX42, TBCA, FBXW2, RNF130, GLRX5, MAP1LC3B, EIF3E, COX6A1, RPL3, AQR, APP, PKN2, EIF4A3, DCAF13, POLD3, PAFAH1B1, SNRPD3, LUC7L2, THOC2, NAA25, MRPL14, VPS35L, IPO7, RPS13, MRPL50, DNAJA2, TSPAN6, MAP2K1, TPT1, HNRNPDL, AGFG1, CEP70, PSMD11, NF1, MRPL58, PDIA3, DECR2, PRPF4, PNRC1, FAM168B, USP47, ARPP19, SNX2, RPS8, NDUFAF2, RBBP6, NDUFS4, SAP18, KPNA1, RBM5, ZNF593, COA5, PTP4A1, ZNF512, USP7, G3BP1, SF3A3, DDX1, SUFU, SUB1, FARSB, ADAM10, CARS1, MAGT1, CMC1, TMA16, SEC11A, ZC3H11A, SDCBP, KHDRBS1, RBM7, TARDBP, TVP23B, MAN1B1, TSLIG3A, CSNK2A1, CYCS, NDFIP1, ELP1, SELENOT, DNAJA4, RPL23A, RPS2, MPHOSPH6, GRPEL1, TCF25, RPS28, HSPA9, CSTF3, PRDX1, UBE2D2, SMAP1, RPL19, RCN2, VPS25, SNRPE, CCT6A, GPR107, SMIM19, PDIA5, YRDC, ZRANB2, GABPA, CUL2, ZNF207, COX5A, ZFAND5, PSMD3, NME2, MACROH2A1, COPS5, CPSF2, UPF1, TMEM11, IFT20, UQCRFS1, PABIR1, PGD, SUDS3, SUPT4H1, UFM1, CIAO2A, PTPN2, GLRX3, CHP1, ZFAND3, HNRNPU, CNOT9, BCCIP, ABI1, RPSA, UBL7, GLB1, NUP98, MRPS17, COG5, PSMC5, MRPS27, GLO1, SNX27, RBM39, HYOU1, PSME3, EIF3B, CAPRIN1, SEC22A, ACTG1, ASH2L, RLIM, XPO1, EIF3L, RPS15, ST13, RPS3, CCDC59, ATP1B3, CFDP1, GNB4, RPL7L1, GJA1, RPL14, SUMO3, MAPK1, YWHAE, VPS72, ATMIN, TFG, GHITM, JUND, CNPPD1, HBS1L, RAB21, TMEM138, BTG1, RWDD1, SLC39A1, IL6ST, COMMD3, RPLP1, YES1, POGLUT2, NKAP, RPL29, DCTN4, MRPL15, ATP6V1G1, MRPS31, DYNLL2, KCTD20, PDCL3, SLC38A10, ACTR2, SBF2, LLPH, RPL34, SRP9, PLEKHM2, SNX13, ZFAND6, MRPL48, GORASP1, ARF6, ACP1, PHB1, HM13, COG2, CNPY3, TIMM10, SPATS2L, VTA1, PDCD6, SKP1, KPNA4, LARP4B, SET, COPB2, SELENOK, ATP5PB, NDUFB1, SLC12A4, TAX1BP3, CNBP, ILK, HMBS, YY1, CASP3, KTN1, GNL2, HAT1, CHD4, SUCLG1, KARS1, GNAI2, HINT1, PSMC2, CLINT1, NDUFA9, ZNF706, TXNDC5, ATP5MK, CMPK1, SNX4, TARS1, RPS21, CHCHD3, SPCS3, RPL11, DNAJC3, SNAP29, TRA2B, MED30, TOP1, EIF3D, COX4I1, AIMP1, TRIAP1, ABCE1, MCTS1, NFAT5, RPL9, VAMP3, TMSB15B, ABHD13, STRAP, UPF3B, IARS1, SERP1, SNX30, LRPPRC, TPP2, ERP44, NDUFB3, GABARAPL1, RAE1, AMD1, PLAA, NDUFS5, SRP72, PSMA4, PARG, PREP, COPS2, NRDC, COMMD8, TOLLIP, CPSF6, GNG5, EIF2S3B, SRP14, HDAC2, DHX15, RPL5, VMA21, IQCE, MKKS, PYURF, ACTR6, DDX17, SPATA2, DPH5, PSMC3, HMGB3, UBE2I, SLIRP, EHD3, YWHAB, WDR45B, HARS1, CTNNB1, FAM32A, FMR1, PPP6R3, TBC1D23, TXNL4A, MED6, CIRBP, FKBP1A, PSMA2, RPS12, FCF1, OAZ1, INTS10, PDHB, LAMC1, SRSF10, ERGIC1, NDUFS6, IK, FAM199X, BBIP1, RAB18, TIMM8A, AP1M1, UQCRC2, SNRPG, UTP15, CHMP4B, TCP1, HSCB, SURF4, MFAP3, CDC42BPB, EIF3J, PSMB2, GORASP2, DDX3X, HDDC2, CSDE1, VAPB, RAP1B, LRP5, GOT2, AP2A2, LSM5, TSN, MRPS35, GNA13, PSMA3, ACTR3, PTPRA, TOMM22, NDUFA10, PSMA6, ATP5PD, TRAPPC4, CETN2, HNRNPD, DDX5, COX7A2L, VPS29, RPL37, CAPZB, TXNL1, CRIPT, NUP50, RDX, PTPN11, TMED10, FZR1, API5, STMP1, COPS7A, GTF2A2, CDC42, MRPS18C, DHX36, NDUFB9, EIF4E2, MT-ND6, WIPI2, SNF8, ARPC2, MOSPD1, ETFDH, EXT2, GLYR1, MOSPD2, FUBP1, CNOT4, ARRDC3, HERPUD1, ATP6V1C1, RPL15, RAMAC, NOAZFP, RNF114, CTDSPL2, BRD1, CHD2, YIPF5, RPL32, RPL24, NAA50, UBE2K, CCT8, RSL24D1, ARL6IP1, NIPSNAP2, LBR, PPIA, NAP1L4, UBE2L3, RACK1, BTBD1, MRPL1, C4orf46, RPL7, NCKAP1, SEC22B, GLOD4, POLDIP3, EIF6, DPY30, VAMP4, PAFAH1B2, CDC50A, RSRC2, TCF3, ARFIP1, PDPK1, MESD, ACTL6A, PSMC1, CDCA4, SLC12A7, SLC71A1, SSU72, NDUFV1, TMOD3, YWHAQ, MARCHF5, CPPED1, IMMT, EBAG9, CCT2, RABGGTB, PIAS1, XPO6, KICS2, BNIP3L, IFRD1, MRPL35, SF3A1, BLMH, TXN, CLTB, NAPG, NDUFS3, NUDT3, PPA2, HSPA4L, COPE, LMO4, SMIM15, GIGYF2, RARS1, HSBP1, AP1AR, OGT, COX7A2, EIF4G1, EIF5, NUCKS1, STT3B, DDB1, EEF1A1, SMDT1, SMARCB1, STX12, TUBB4B, COMMD5, ATP6V1D, TMPO, GOSR1, RPL35A, HSDL2, FAM3C, TBC1D15, PDIA4, RPS19BP1, EIF1B, TMED2, ELAVL1, ENY2, CHCHD2, CCNH, MRPS23, THOC7, TXNRD3, MARCHF6, THOC1, UCHL3, SEC31A, MYDGF, ATRX, EEF2, RPS23, DCTN5, TMEM87A, PEX2, VBP1, MTPN, TRA2A, NIFK, POMP, EIF1, NUDT14, SGF29, EDF1, MRPL57, GOT1, PCID2, SRPRB, AZIN1, RAB11B, LEPROTL1, SDF4, RAB27A, MT-CYB, GET4, RIOK3, SAR1A, GDI2, PEBP1, DGCR2, BCAP29, ZFP36L2, CRK, RPL4, MRPS10, CHMP1B, MT-ND4L, IER3IP1, LETM1, PSMB4
